Source: Rummagene, which extracts columns of genes from supplementary tables. Genes are given as human symbols even where the study used another organism, and not in the table's order.

Genes (22): F3, CDH15, CCL2, ITGA11, THBD, PCDH1, PLAUR, EMILIN2, PLA2G4A, F2RL1, CLDN1, CCN2, MTSS1, LPXN, PLAT, SERPIND1, PLAU, ALCAM, ITGA2, CDH6, CD58, THBS1
Column: v1.xml-Table_3-Gene_symbol

Paper: PMC2713681
